Paper: PMC2701739
Source: Rummagene, which extracts columns of genes from supplementary tables. Genes are given as human symbols even where the study used another organism, and not in the table's order.

Column: v1.xml-Table_1-Symbol
Genes (25): HSD17B2, C3, ANPEP, CAMK2N1, PTPN7, FABP1, TOP2A, H2AC11, SCRN1, MCM10, MUC5AC, S100A9, HPGD, MMP1, MMP12, FIGNL1, TIAL1, ACTB, ALDOB, NRM, MEP1A, LCN2, TFF1, FPR1, PPP2CB
